Paper: PMC3973353
Gene lists read by software from the paper's tables and supplementary files (Rummagene). Names were converted to human gene symbols, whatever the organism studied; row order is not kept.

Column: rsif20130908.nxml--candidate_gene
Caption: obtained p-values, along with candidate genes associated with the genetic marker is presented in **table 2**  Genetic loci associated with differences in metabolite–metabolite correlations between obese and non-obese individuals. Candidate gene, potential candidate gene in the region; Chr, chromosome; Pos, SNP position in NCBI human genome build 36; p-value, p-value for association between locus and variation in correlation between XL-VLDL/M-VLDL. Significant associations between genetic variants and variation in association between pairs of metabolites were identified using genome-wide significance level threshold (p < 5 × 10−8/D; where D = 5)DOCKPPP1R12BOTOFABHD5GRIA1USTDLC1HEY1FAM84BSH2D4BOR10A6EEDLDHBDACH1NAGPAATP4ABPIFB3MN1
Genes (17): ABHD5 ATP4A BPIFB3 DACH1 DLC1 EED GRIA1 HEY1 LDHB LRATD2 MN1 NAGPA OR10A6 OTOF PPP1R12B SH2D4B UST
